Paper: PMC12625026
Gene lists read by software from the paper's tables and supplementary files (Rummagene). Names were converted to human gene symbols, whatever the organism studied; row order is not kept.

Column: 13256_2025_Article_5670.nxml-Table_1-Biomarker_findings
Genes (15): ASXL1 BRAF CDH1 EP300 MSH2 MSH3 MSH6 NOTCH3 PTCH1 PTEN RB1 SF3B1 SMO TMPRSS2 TP53
